Paper: PMC12431595
Source: Rummagene, which extracts columns of genes from supplementary tables. Genes are given as human symbols even where the study used another organism, and not in the table's order.

Column: PHY2-13-e70565.nxml-TABLE_1-Gene_ID
Genes (13): ACE2, THRB, YWHAZ, THRA, STX5, TTR, ACE, ATP6AP2, REN, AGTR1, RPL19, AGTR2, AGT
